Source: Rummagene, which extracts columns of genes from supplementary tables. Genes are given as human symbols even where the study used another organism, and not in the table's order.

Genes (250): AADAC, ALDH1A1, ALOX15, ALOX5AP, ALYREF, AMFR, ANKRD36B, ANP32A, AP3S1, APOLD1, ASB11, ASPN, ATP1B4, ATP8B4, B3GALT2, BCHE, BCL2A1, BEX2, BEX5, BLM, BLNK, BMP5, BNC1, BSG, C16orf54, C19orf33, C1QA, C1QC, C1S, C1orf105, C1orf54, CASP1, CBLN1, CBLN2, CCR2, CD200, CD37, CD52, CD69, CFD, CHGB, CHIC2, CLC, CLDN1, CLEC4A, CLIC4, CMA1, CMTM2, CMYA5, CNN1, COL15A1, COL21A1, COMP, CORO1A, COX16, CPA3, CRIP2, CRISPLD1, CRLF1, CRTAM, CSF2RB, CTSS, CXCL1, CXCL11, CXCL12, CXCL6, CXCR2, CXCR4, CYTIP, DDIT4, DHRS9, DMKN, DNAJB4, DNAJC14, DNER, DPT, DPYSL4, DSC3, EIF2S3, EIF5A, EPCIP, EPHB6, EPHX1, EREG, ETNPPL, EVI2B, FAM110C, FAM216B, FAM81B, FAP, FBLN5, FCER1G, FCGR3B, FCN1, FHL2, FLI1, FLRT3, FMO3, FPR3, GAPT, GASK1B, GATD3, GDI2, GIMAP2, GLIPR2, GLUL, GPC5, GPR160, GPR22, GPR34, GSTM5, GYPC, GZMA, HLA-DPA1, HLA-DRA, HOOK1, HPGDS, HPR, HSD17B6, HSP90AB1, HTR2B, ID1, IER3, IFI6, IFIT2, IGFBP2, IGFBP3, IGSF5, IL18, ILF2, INPP5A, ITGA4, JAM3, KCNN2, KLK11, LAPTM5, LBH, LCP1, LDAF1, LRIF1, LRP2, LRRC49, LRRN4, LST1, LY96, LYVE1, LYZ, MAB21L2, MAL2, MAN1A1, MEDAG, MGARP, MGAT4C, MNDA, MPEG1, MRPS6, MS4A4A, MS4A7, MSLN, MYC, MYL3, MYO5B, NCF2, NMU, NPY1R, NRAP, OMD, OSTF1, OTOGL, P2RY13, PDE8B, PDGFD, PDK4, PILRA, PKIB, PLLP, POPDC3, PPBP, PPIB, PPL, PPP1R3A, PPP3R1, PRG4, PROK2, PRR9, PSMC3, PTPRZ1, PWWP3B, QPCT, RAB8A, RAB8B, RAC2, RCAN1, RGS18, RNASE4, RNASE6, RNF128, RPL3L, RPS11, S100A12, S100A4, S100A8, S100A9, SBSPON, SCN7A, SCOC, SELL, SERTM1, SKIC3, SLC16A9, SLC26A9, SLC27A6, SLPI, SMTNL2, SNAI2, SNX7, SOD2, SOSTDC1, SPIN1, SRGN, STT3A, SUSD4, SYT13, SYT4, TCEAL2, TCIM, TDRD9, TM6SF1, TMED2, TMEM256, TMEM272, TMX1, TNFRSF17, TNNI1, TPSAB1, TPSB2, TRDN, TRIM22, TSC22D3, TUFT1, TXNIP, TYROBP, UBE2M, UBE2S, UPK1B, VNN2, WIF1, WNT2B, WT1, ZBTB6
Column: 6680211.f1.docx-0-Supplementary_Table_1_All_upregulated_and_downregulated_differentially_expressed_genes_from_the_integrated_dataset
Caption: Supplementary Table 1: all upregulated and downregulated differentially expressed genes from the integrated dataset. Supplementary Table 2: upregulated and downregulated differentially expressed miRNAs. Supplementary Table 3: Gene Ontology analysis of the upregulated differentially expressed genes. Supplementary Table 4: Kyoto Encyclopedia of Genes and Genomes pathway analysis of upregulated differentially expressed genes. Supplementary Table 5: Gene Ontology analysis of the downregulated differentially expressed genes. Supplementary Table 6: Kyoto Encyclopedia of Genes and Genomes pathways analysis of the downregulated differentially expressed genes  Click here for additional data file

Paper: PMC7960048
